Paper: PMC12619159
Source: Rummagene, which extracts columns of genes from supplementary tables. Genes are given as human symbols even where the study used another organism, and not in the table's order.

Column: 13018_2025_Article_6431.nxml-Table_1-Name
Genes (6): BGLAP, ACAN, COL1A1, SOX9, COL2A1, RUNX2
